Paper: PMC8710748
Gene lists read by software from the paper's tables and supplementary files (Rummagene). Names were converted to human gene symbols, whatever the organism studied; row order is not kept.

Column: Table1.XLSX-Table_S7-Gene
Caption: Click here for additional data file
Genes (202): CHST10, NMT1, FAM131A, GPRC5A, HAS1, DLG5, RABEPK, ZNF18, DGCR2, MEDAG, PARP4, ZMYM3, GMFB, ADAMTS9, ZC3H6, RABIF, GMPPA, SLC12A6, NOL8, N4BP2L2, TUBA1C, APOBR, MITD1, TNRC6A, CPOX, RALBP1, RBM34, ERBB4, BIVM, YIPF3, STRAP, BRAP, ZNF638, DOCK9, PSMG2, DESI1, TMEM131, NOL4L, PAN3, CILK1, STIP1, TPT1, ZNF680, PCID2, STK24, COG3, ATP2B3, DCP2, TMTC4, NUMA1, ANAPC4, NXT1, TRIM41, PNO1, SUPT20H, CLN5, ATOSA, FIS1, FARP1, HIGD1A, USPL1, TUBGCP3, SETDB2, ERCC6, SRRM2, MRPL11, DNMBP, DNAJC3, MTMR11, CREB3, OGA, N4BP2L1, KPNA2, EIF4A1, CYCS, FYTTD1, TPP2, SMC3, ZMYM5, ZNF133, MTMR3, RBM26, PRMT1, TM9SF2, GRB2, SSH2, ZNF554, ARGLU1, SRP54, UBN2, CIRSR, MAGEE1, C19orf44, PIBF1, SETDB1, ZC3H13, MYCBP2, SLC10A3, GGNBP2, YRDC, YIPF5, CUL4A, ZNF514, ARID4A, NENF, NAXD, ZC3H7A, TJP2, SEC16B, GON4L, UNC5B, MUL1, NSD1, PRR3, NKTR, BAG3, COA5, UQCRFS1, NOA1, ANKRD10, MBTD1, BOLA3, PHF3, DCUN1D2, ZFYVE26, TET2, PCCA, CDC16, CDAN1, ZNF19, DNAJC14, ACBD5, LAMP1, UBE4B, DDX42, SSH1, TGDS, USF3, TSC1, NRDE2, MORC3, DHX57, RFC1, METTL25B, MTMR4, RTF1, KCTD18, TAF1, ZNF552, KDM3B, ITGB1BP1, AFDN, USP40, KRABD5, AKAP13, AKIRIN1, CD82, CHD8, HIC2, SPCS1, ING1, SLC18B1, MRFAP1L1, MPHOSPH8, MED4, UPF3A, MTIF3, TULP4, TRIM13, BORA, WDR91, GOPC, ZNF74, ARHGEF7, VIPAS39, CENPC, TDRD3, SYNRG, GFPT2, SLC25A5, LIG4, SMARCC2, TINF2, CEP350, ATP5F1B, UPF2, ABHD13, PGAM5, RNF214, ARFGEF2, TUG1, AMFR, SLC35E2B, ZSWIM5, KLHL20, HPRT1, MAT2B, DCLRE1C, SMIM12, SUGT1, UBAC2, CEP295

Column: Table1.XLSX-Table_S8-Unnamed_1
Caption: Click here for additional data file
Genes (137): FAM131A, DLG5, GON4L, GFPT2, TSC1, ZNF18, CPOX, NOA1, ZNF74, UBE4B, MEDAG, MTMR4, EIF4A1, SYNRG, SRP54, ZNF514, SETDB1, ACBD5, CENPC, ZNF133, CD82, DDX42, ZC3H6, USF3, TAF1, ZMYM3, TJP2, YIPF3, NUMA1, CILK1, DNAJC14, NXT1, SLC12A6, ATP2B3, MTIF3, ITGB1BP1, VIPAS39, ZSWIM5, SSH2, KDM3B, CHST10, NOL8, DCLRE1C, MRFAP1L1, UBN2, KRABD5, PSMG2, SLC10A3, PGAM5, UPF2, CHD8, PRR3, CEP295, GGNBP2, PARP4, KLHL20, MAT2B, COA5, MTMR3, TMEM131, KCTD18, RTF1, USP40, DNMBP, GPRC5A, CREB3, NENF, ZNF638, NRDE2, SSH1, TUBA1C, ADAMTS9, ZC3H7A, OGA, ATOSA, RBM34, ERCC6, RNF214, PNO1, SLC35E2B, TET2, C19orf44, MORC3, BAG3, UNC5B, RFC1, TNRC6A, GOPC, CDAN1, METTL25B, NSD1, GMPPA, DHX57, AKIRIN1, ZFYVE26, FYTTD1, TUG1, PRMT1, CEP350, YIPF5, TULP4, PHF3, RALBP1, GMFB, BRAP, SMIM12, DGCR2, ZNF552, SETDB2, FIS1, HIGD1A, ARFGEF2, TINF2, ZNF680, SMC3, SMARCC2, YRDC, SLC18B1, MBTD1, APOBR, HAS1, RABEPK, MAGEE1, AFDN, ZNF554, STRAP, HIC2, DCP2, ARID4A, NMT1, GRB2, ERBB4, DESI1, NOL4L, WDR91, MITD1, TRIM41

Column: Table1.XLSX-Table_S8-Unnamed_3
Caption: Click here for additional data file
Genes (69): N4BP2L2, CDC16, ABHD13, CIRSR, STK24, ATP5F1B, PIBF1, NAXD, STIP1, TDRD3, SPCS1, BOLA3, UPF3A, MUL1, TM9SF2, ZMYM5, PCID2, MRPL11, PAN3, ING1, DNAJC3, NKTR, DOCK9, MPHOSPH8, ZC3H13, MTMR11, COG3, SEC16B, LIG4, UBAC2, MED4, USPL1, DCUN1D2, BIVM, ANKRD10, N4BP2L1, TMTC4, LAMP1, OGA, CUL4A, SETDB1, SUGT1, HPRT1, FARP1, CYCS, ZNF19, AMFR, PCCA, AKAP13, SRRM2, ANAPC4, TPT1, TGDS, SETDB2, ARHGEF7, PNO1, SUPT20H, UQCRFS1, ARGLU1, BORA, SLC25A5, TPP2, KPNA2, TRIM13, MYCBP2, TUBGCP3, RABIF, CLN5, RBM26

Column: Table5.XLSX-30_gene_age-Gene
Caption: Click here for additional data file
Genes (30): CCNA2, CKAP2L, SKA1, BLM, H2AX, FAM111B, KIF20A, LMNB2, MRGBP, UBE2C, TPX2, HJURP, CENPA, FOXM1, BUB1B, CDCA8, ERCC6L, MYBL2, TTK, PLK1, SGO1, HMMR, CCNB2, CEP55, ARHGAP11A, TOP2A, CDC20, BUB1, ANLN, KIF14
